Paper: PMC10660619
Source: Rummagene, which extracts columns of genes from supplementary tables. Genes are given as human symbols even where the study used another organism, and not in the table's order.

Column: JCMM-27-3503-s002.csv--Table_S2_Summary_of_multivariate_Cox_proportional_hazards_regression_analysis_for_101_prognostic_TEX-related_genes_with_clinical_variables_gender_and_age; JCMM-27-3503-s001.csv--Table_S1_Summary_of_univariate_Cox_proportional_hazards_regression_analysis_for_563_TEX_genes_with_overall_survival_time
Caption: prognostic TEX‐related genes were found to retain their prognostic significance (p < 0.05) (Table **S2**)  Table S2  Click here for additional data file
Genes (101): CTSZ NFKB2 CXCL6 TNFAIP2 PNPT1 AREG CDCP1 F3 SCN9A BHLHE40 NRP1 SERPINE1 MYD88 CEBPB TUBB2A ISG20 CLCF1 FURIN LIF NOD1 CASP4 IER3 UPP1 TNFAIP3 LY6E CEBPD C1orf21 IL18R1 DRC1 ALCAM SECTM1 NKG7 TSC22D1 PTGER2 BANK1 SOCS1 PHLDA2 PARP12 LTB PML SPON2 CKAP4 ITGB7 SYT11 IL7 BCL3 CD79B NFKBIZ ZC3H12A IL4R NFKBIE RELB PTX3 CD40 PLK2 PLAUR FGR OGFR DRAM1 CD81 BIRC3 IFI30 TNFRSF18 CCL5 G0S2 SOCS3 LRIG1 FUT4 CFB PTCH1 SDC4 CXCL1 ARL4C COL6A1 TNIP1 PMEPA1 LITAF MARCKS DUSP5 PTPN2 IRF7 ICAM1 TGM2 MTHFD2 TWSG1 FAH SLC2A3 MSC GZMB MYO1C F2RL2 BMP2 FOSL1 CCL2 KLF10 CFH IL2RB ETV4 MAP2K3 EMP3 BCL2A1

Column: JCMM-27-3503.nxml--Gene_name; JCMM-27-3503.nxml--Ensembl_IDs
Caption: proportional hazards regression analysis for 563 TEX genes with overall survival time. We identified **1**  Detailed information of 12 prognostic TEX‐related genesENSG00000007312ENSG00000136026ENSG00000138166ENSG00000065911ENSG00000060491ENSG00000159674ENSG00000153064ENSG00000163739ENSG00000108691ENSG00000124875ENSG00000136048ENSG00000189067
Genes (12): SPON2 CXCL6 CCL2 CKAP4 CD79B OGFR MTHFD2 LITAF DRAM1 BANK1 DUSP5 CXCL1
